Paper: PMC10919017 (part 4 of 4)
Source: Rummagene, which extracts columns of genes from supplementary tables. Genes are given as human symbols even where the study used another organism, and not in the table's order.

Column: 40104_2024_1001_MOESM1_ESM.xlsx-DEGs-DEGs_from_RNA-seq
Genes (749): AADAC, ABCB8, ABHD1, ABHD17A, ACAA2, ACACA, ACADSB, ACAT2, ACLY, ACMSD, ACOT11, ACOX2, ACSL5, ACSL6, ACVR2A, ADAP1, ADCY9, ADH1C, ADIPOR2, ADK, ADRB1, ADSL, AFMID, AGRN, AGT, AGXT, AGXT2, AHCY, AHCYL1, AK4, AKR1A1, AKR1D1, AKR1E2, ALAD, ALDH6A1, ALDH9A1, ALPL, ANGPTL4, ANKRD39, ANPEP, ANTKMT, ANXA13, AOC1, AOX1, API5, APOA1, APOA4, APOC3, AREG, ARFIP1, ARHGAP35, ARL10, ARL2, ARL4A, ARL5B, ARSI, ASB8, ASPDH, ATF3, ATG9A, ATIC, ATP10B, ATP5F1C, ATP5IF1, ATP5MC2, ATP5MC3, ATP6V0D2, ATP6V1D, ATP6V1G1, AVPI1, AWAT1, BABAM1, BAK1, BATF3, BCKDHB, BCL2L1, BCL2L11, BHLHE41, BID, BLOC1S5, BPNT1, BRI3, BRI3BP, BRK1, BSG, BSPRY, BTG2, BUB1, BZW1, C12orf57, C17orf78, C1orf210, C5orf63, CA2, CALM2, CALML4, CASR, CBR4, CBS, CBY1, CCDC57, CCNG2, CCNYL1, CD151, CD164, CD164L2, CDA, CDHR2, CDKN1A, CDKN2B, CEBPA, CERCAM, CERS2, CERS6, CETP, CFDP1, CFL2, CGREF1, CHCHD2, CHCHD3, CHCHD6, CHST13, CHURC1, CIB1, CIDEC, CITED4, CLIC5, CLMN, CLPX, CLTB, CLU, CNIH1, CNP, CNPPD1, CNPY2, COQ4, CORO6, COX20, CPLANE2, CREB3L4, CREB5, CRYL1, CS, CSRP1, CSTB, CTNNB1, CTSD, CX3CL1, CYB5A, CYB5B, CYP17A1, CYP1A1, CYP26B1, CYP27A1, CYP39A1, CYP3A5, CYP4A22, CYP7B1, CYSRT1, CYSTM1, DAP, DCAF11, DDAH1, DDRGK1, DESI1, DHCR24, DHRS4, DHTKD1, DIO1, DIO2, DIS3L2, DLAT, DLD, DNAAF2, DNAJC22, DNAJC5G, DNAJC8, DOHH, DPM2, DTX4, DUSP14, DUSP22, DUSP23, DUSP3, DUSP8, DYNC1I1, E2F1, ECI1, EDA2R, EEF1G, EI24, EIF4B, EIF4EBP1, ELF3, ELOVL1, ELOVL5, ELOVL6, EMC8, ENDOG, ENO1, ENTPD6, EPHA1, ERG28, ETNK2, ETNPPL, EXOC4, F11R, F2RL1, FAAH2, FAAP24, FABP6, FABP7, FADS6, FAM174C, FASN, FBXO46, FECH, FGF1, FKBP1A, FKBP5, FKBP8, FMO3, FN3KRP, FOXRED1, FRZB, FTH1, FZD5, G0S2, GADD45G, GAMT, GAPDH, GART, GATA5, GATD3, GATM, GBA2, GBE1, GCAT, GCGR, GGH, GK2, GLOD4, GLRX2, GLT1D1, GLUL, GLYCTK, GM2A, GMNN, GNAI3, GNAZ, GNG7, GNMT, GOLPH3L, GOT1, GOT2, GPAM, GPD1, GPT2, GPX1, GPX3, GPX4, GRAMD1B, GRPR, GSK3A, GSTT1, GTSF1, GZMM, HACL1, HAGH, HBA1, HDGF, HEBP1, HEXIM1, HIBADH, HIGD2A, HINT2, HMGB3, HOXB4, HPD, HRAS, HS2ST1, HSD11B2, HSD17B10, HSD17B12, HSPA9, HYDIN, IDH3A, IDO2, IFI27L2, IHH, IL11RA, IL15, IL17RC, IL1R2, IL33R, IL6R, INAFM2, INHBA, INHBE, INO80B, INTS5, ISCA1, ISCU, ISOC1, ITGB4, JAGN1, JUND, KANK3, KAT2B, KBTBD12, KCNK7, KCNN1, KCTD2, KHK, KIF1A, KLF10, KLF6, KLF8, KPTN, KYNU, LACTB2, LAD1, LAMB3, LAMP1, LAMP2, LAMTOR2, LAMTOR5, LAPTM4B, LCAT, LDAH, LDHA, LEAP2, LHFPL5, LHPP, LIMD1, LIPA, LIPC, LMNB2, LOXL4, LRR1, LRRC3B, LTC4S, LURAP1L, LY6E, LY86, LYSMD1, MAB21L4, MAGT1, MALSU1, MAOA, MAOB, MAP2K1, MAP2K6, MAP3K7CL, MAPK8IP1, MAT1A, MATK, MAZ, MBD2, MCFD2, MCL1, MCRIP2, MDH1, MDK, ME1, MED29, MED9, MEF2D, MELTF, METAP1D, METRN, METTL23, METTL27, MGLL, MGRN1, MGST3, MICOS13, MINPP1, MIX23, MLEC, MLF2, MMGT1, MMP15, MN1, MOB1A, MORN4, MPST, MPV17, MRPL10, MRPL12, MRPL2, MRPL28, MRPL3, MRPL36, MRPL43, MRPL49, MRPL54, MRPL9, MRPS24, MRPS26, MRPS31, MSRB1, MTFP1, MTMR14, MTTP, MTURN, MVD, MYG1, MYLIP, MZT1, N4BP2L1, NANS, NARF, NAXE, NCBP2AS2, NDFIP1, NDUFA10, NDUFB1, NDUFB7, NDUFB8, NDUFS5, NDUFV1, NEU2, NFIC, NHERF1, NICN1, NIP7, NIPAL4, NIPSNAP1, NIT2, NKPD1, NME4, NMRK2, NOA1, NPM2, NQO1, NR2E1, NR2F6, NSDHL, NT5DC2, NT5M, NTSR1, NUDC, NUDT1, NUDT8, NUFIP2, NUS1, OAF, OAT, OAZ1, ODAD4, OLFM2, OTOP3, OTUB1, OXA1L, P2RX2, P4HB, PAICS, PANK3, PBLD, PCK1, PCK2, PCOLCE2, PCP4L1, PDHA2, PDHB, PDK3, PDK4, PEBP1, PEF1, PEPD, PEX5L, PGAM1, PGAP2, PGF, PGK2, PGLYRP2, PGM1, PGP, PGRMC1, PHGDH, PHPT1, PHYH, PI3, PIGBOS1, PIGR, PIGY, PITHD1, PLA2G12B, PLA2G3, PLIN2, PLIN4, PLIN5, PLPP2, PM20D1, PMEPA1, PMVK, PNPLA2, PNPLA7, POLDIP2, POLE4, PPAT, PPDPF, PPIL1, PPL, PPP1R1A, PPP1R3B, PPP1R3C, PRAP1, PRDX6, PREB, PRKAR2B, PRKN, PRKX, PRR15L, PRRT1, PRSS35, PSAP, PSAT1, PSMD10, PTGER3, PTGES2, PTGES3L, PTMS, PTP4A2, PTPRN2, PYCR3, QDPR, QPCTL, RAB11B, RAB25, RAB31, RAB33B, RAB36, RABIF, RACK1, RAD23A, RANBP3L, RAP2B, RARRES2, RASD1, RBM38, RDX, REEP6, RETSAT, RFC5, RGN, RHOA, RHOU, RIDA, RILP, RIMS4, RNASEK, RND3, RNF26, RPL10A, RPL13, RPL15, RPL18A, RPL24, RPL30, RPL34, RPL35, RPL35A, RPL39L, RPL4, RPL6, RPL7, RPL7A, RPLP0, RPS14, RPS16, RPS2, RPS20, RPS21, RPS23, RPS26, RPS28, RPS29, RPS3, RPS3A, RPS6, RPSA2, RRP8, RTP2, RUNDC3A, RXRA, RYR3, S100A10, S100A12, SAMD12, SAP18, SARDH, SCAP, SCD, SCG5, SCLY, SDF2, SDHC, SDSL, SEC14L2, SEC14L3, SEC22A, SELENOH, SELENOW, SERPINC1, SGK2, SH3BGRL, SH3BP5L, SHE, SHH, SIGMAR1, SIRT5, SKP2, SLC11A2, SLC16A10, SLC19A2, SLC25A13, SLC25A15, SLC25A34, SLC25A37, SLC25A4, SLC25A48, SLC25A6, SLC28A2, SLC2A2, SLC2A5, SLC2A9, SLC35F6, SLC37A4, SLC38A10, SLC38A3, SLC4A1, SLC51A, SLC51B, SLC5A6, SLC61A1, SLC6A8, SMIM12, SMIM3, SMPDL3A, SMPDL3B, SNU13, SNX11, SNX12, SNX18, SNX30, SOD1, SOD2, SORD, SOX8, SOX9, SPINK5, SPIRE2, SPP2, SPR, SSPN, SSR2, SSR3, ST6GAL1, STAP2, STC2, STUM, SUCLG1, SUCLG2, SULF1, SVBP, SYNGR2, SYPL1, TADA2A, TAF13, TCIM, TEX264, TGOLN2, THOC7, THOP1, THRSP, TIMM8A, TIMP3, TKFC, TLCD1, TM2D2, TM4SF4, TMEM109, TMEM132B, TMEM138, TMEM141, TMEM147, TMEM154, TMEM167B, TMEM183A, TMEM184A, TMEM223, TMEM230, TMEM59, TMEM69, TMEM79, TMEM98, TNFRSF14, TNNC1, TOB2, TOLLIP, TOMM40L, TOMM5, TOMM6, TP53INP1, TRAPPC3, TRAPPC5, TRIM36, TSPAN1, TST, TTC36, TUBA1A, TULP1, TXN2, TXNRD3, UACA, UBE2F, UBE4A, UBTD1, UCHL1, UFC1, UGDH, UGP2, UHMK1, UPP2, UQCC1, UQCC5, UQCRFS1, UQCRHL, USB1, USP2, USP43, VAMP3, VAT1, VAV2, VDAC1, VIPR1, VPS37D, WDPCP, WDR31, WSB2, XKRX, XXYLT1, YIF1B, ZBTB32, ZMAT4, ZNF395, ZNF593

Column: 40104_2024_1001_MOESM1_ESM.xlsx-DEGs-Unnamed_3
Genes (848): ABCA5, ABCA8, ABCA9, ABCC1, ABCC3, ABCC5, ABCC8, ABHD12B, ABI3BP, ABL2, ABR, ABTB3, ACCS, ACTG2, ACTN2, ADAM23, ADAM33, ADAMTS12, ADAMTS13, ADAMTS2, ADAMTSL2, ADCY1, ADCY7, ADRA1D, AFAP1, AFAP1L2, AGTPBP1, AHNAK2, AHSG, AKAP9, ALCAM, ALDH18A1, ALPK1, AMIGO2, AMY2A, ANAPC10, ANGPT1, ANGPT4, ANK2, ANKLE1, ANKRD10, ANKRD22, ANKRD26, ANO5, ANO8, APELA, APOB, ARAP2, ARFGEF3, ARHGAP18, ARHGAP20, ARHGAP36, ARHGEF1, ARHGEF4, ARID5B, ARSJ, ASB2, ASNS, ASTN1, ASXL3, ATP10D, ATP11A, ATP2B2, ATP7A, ATP7B, ATRIP, AUTS2, B3GALT5, B3GAT2, B3GNT2, B4GALNT4, BATF, BBS2, BBS4, BECN1, BEND6, BFSP1, BHLHA15, BLK, BMAL1, BMAL2, BMP4, BMP5, BMP7, BMPR1B, BOC, BRCA1, BRD10, BRIP1, BTBD8, BTN1A1, C16orf96, C19orf44, C1QTNF7, C1QTNF8, C1orf167, C4orf33, C7, CA4, CAB39L, CACNA1H, CACNA2D1, CACNA2D2, CACNG4, CALCRL, CAMK1D, CAMK2G, CAMK2N1, CARD11, CASP6, CASS4, CBX2, CBX4, CCDC141, CCDC18, CCDC27, CCDC40, CCDC66, CCDC85C, CCDC88A, CCDC88B, CCNJ, CCNJL, CCNL2, CCP110, CCR2, CCSER1, CD200, CD247, CD38, CD3E, CD40LG, CD8A, CDC20, CDC45, CDH2, CDH23, CDK3, CDK6, CDK7, CECR2, CENPE, CENPO, CEP135, CEP152, CEP162, CEP63, CEP89, CFAP251, CFAP44, CHKA, CHRM2, CHRNA3, CHST12, CHST4, CIITA, CISH, CLCN5, CLDND1, CLIP1, CLK1, CLK4, CMKLR1, CMTR1, CNST, CNTFR, CNTN4, COCH, COL14A1, COL16A1, COL21A1, COL24A1, COL27A1, COL4A4, COL4A5, COL5A2, COL6A1, COL6A3, COL8A1, COL9A3, COLEC10, COMT, CPB2, CPEB2, CPED1, CPQ, CPS1, CPT1A, CR1, CRAT, CRHR1, CRLF2, CROCC, CSF2RB, CTNND2, CTTNBP2, CWC22, CXCR4, CYBB, CYFIP2, CYP1B1, CYP8B1, CYRIA, CYSLTR1, CYSLTR2, DAB1, DACH1, DACT1, DAGLA, DCBLD1, DCDC2B, DCLK3, DCLRE1C, DCUN1D2, DDHD1, DDHD2, DDO, DDR2, DDX20, DDX3X, DDX55, DDX60, DENND2C, DENND5A, DKK2, DMTF1, DMXL1, DNAAF9, DNAH17, DNALI1, DNASE2B, DNM1, DOCK10, DOCK11, DOCK2, DOCK8, DOK2, DONSON, DPEP2, DPP10, DPYSL2, DRAXIN, DSE, DSEL, DTNB, DUOX1, DYNC2I2, DZIP1, DZIP1L, ECPAS, ECT2, EDEM2, EDNRA, EEF2KMT, EFCAB5, EHMT1, EIF2AK1, ELAPOR2, ELMO1, ELOVL2, EMILIN2, EML1, ENHO, ENPP3, ENPP6, EPB41L2, EPRS1, EPSTI1, ERCC5, ERI2, ERN1, ESPN, ESR2, EVA1A, EVI2A, EWSR1, EXOC7, EXOSC10, F2R, FABP1, FABP3, FAR1, FAT3, FAT4, FBF1, FBLN1, FBN1, FCHO2, FGFBP2, FGL2, FICD, FLT3, FOXF1, FOXI1, FOXM1, FREM1, FRMPD2, FSHR, GALC, GALNT10, GALNT11, GATA3, GCG, GCLC, GCNT2, GCNT7, GDF11, GDF2, GEM, GFI1, GFPT2, GFRA3, GGA3, GGT5, GHSR, GJB2, GJC3, GLCCI1, GMIP, GNAL, GNB5, GNL2, GP1BB, GP9, GPATCH1, GPC2, GPC3, GPLD1, GPR18, GPR183, GPR20, GPR34, GPR35, GPR65, GPSM1, GREB1L, GRHL3, GRIN3A, GRK4, GRK7, GTF2IRD1, GTPBP1, HAUS6, HCK, HECW1, HELB, HEY2, HGF, HHIP, HHIPL1, HMCN1, HNMT, HOMER3, HOXA2, HOXA3, HOXB3, HPSE, HPSE2, HS6ST1, HSPA2, HTR1D, IARS1, ICOS, IFIT5, IFNLR1, IFT140, IGFBP2, IL13RA1, IL13RA2, IL18R1, IL1B, IL21R, IL22RA1, IL2RB, IL36R, ILDR1, INPP4A, INPP5D, INPP5F, INTS6, INTS6L, IQGAP3, IQSEC3, IQUB, IRAG1, IRS2, IRS4, ISLR, ITGA2B, ITGA8, ITGB2, ITGB6, ITPR1, ITPRID2, JAML, JCHAIN, JDP2, KBTBD11, KCNC2, KCNE2, KCNE4, KCNG2, KCNJ8, KCNK13, KCNK4, KCNQ5, KCNT1, KCTD16, KDM3A, KDM4C, KDM5B, KDR, KEL, KHDRBS3, KIAA0319, KIAA0753, KIAA1958, KIF27, KIF3C, KIF7, KIF9, KLF3, KLHL14, KLHL6, KLKB1, L3MBTL1, L3MBTL3, LAMA3, LAMA4, LAMP3, LAMP5, LAT2, LDHB, LDLRAD4, LEPR, LHX2, LINGO3, LINS1, LMBR1L, LPAR1, LPAR6, LRIG3, LRP2, LRRC15, LRRC27, LRRC56, LRRK1, LRRK2, LRRTM4, LSM14B, LTBP2, LUM, LY75, LZTFL1, LZTS2, MAB21L3, MADD, MAP3K20, MAP7D3, MAPK8IP3, MARCO, MARK1, MASP1, MBNL2, MBOAT2, MC5R, MCF2L, MCTP1, MCUB, MEI1, METRNL, MEX3D, MFGE8, MIA2, MIER3, MILR1, MISO1, MMP16, MMP2, MMS22L, MNS1, MOCOS, MOG, MOV10, MPEG1, MPP4, MPPE1, MRC1, MSH4, MSLN, MTCL2, MTF2, MTHFD2, MTMR7, MTR, MTSS1, MUSK, MYBL1, MYH11, MYO1C, MYO9A, MYO9B, MYOCD, NAV3, NCEH1, NEB, NFASC, NFATC2, NFKBIZ, NGF, NHS, NIBAN1, NID1, NKTR, NOS2, NOTUM, NOX3, NOX4, NOXO1, NPC2, NPTXR, NRDE2, NRG2, NRXN1, NTF3, NTRK3, NUP210, NXPH2, OASL, OBI1, OFD1, OGN, OMG, ONECUT3, OSBPL10, OSBPL3, OSMR, OTOA, OTULINL, OVCH1, P2RX5, PAMR1, PAQR7, PARP14, PARP4, PARVG, PATZ1, PCGF3, PCSK6, PDCD2L, PDE11A, PDE1B, PDE4B, PDE4D, PDGFRA, PDILT, PDZRN3, PEAK3, PECAM1, PGM2L1, PHOSPHO1, PHTF2, PIEZO2, PIK3C2G, PIK3R5, PIM3, PIP5K1B, PISD, PKN2, PLA2G4B, PLAAT1, PLAU, PLCB2, PLCB4, PLEKHG1, PLEKHH1, PLEKHH2, PLIN1, PLPPR5, PLXDC2, PLXNC1, PML, POF1B, POFUT4, POSTN, PPM1K, PPP1R16B, PPP1R1C, PPP2R2C, PREX1, PRIMPOL, PRKCB, PRKCH, PRKCQ, PRLR, PRMT9, PROM1, PTAFR, PTGDS, PTGS2, PTPN1, PTPN22, PTPRC, PTPRE, PTPRU, PTTG1IP, PXDN, PXYLP1, PYCR1, PYGB, QRSL1, RAB37, RAD23B, RADIL, RARA, RASA4B, RASGRP1, RASL12, RBBP7, RBFOX3, RBL1, RBPJ, RCBTB1, RCBTB2, REEP2, REN, REV1, REXO5, RFTN2, RFX3, RGS6, RGS9, RIN3, RIPK1, RIPOR2, RNF186, RNF19B, RNF212, RNF213, RNFT2, ROBO2, RPS6KA2, RRBP1, RSAD2, RTEL1, RTTN, RUNX1, RXRG, SACS, SAMD9L, SAMSN1, SATB1, SCFD1, SCG2, SCG3, SCLT1, SCN4A, SCN9A, SCTR, SCUBE1, SEC16B, SEMA6B, SEMA6D, SEMA7A, SERPINE2, SERPINF1, SETD9, SF3B1, SFRP1, SFRP2, SFTPA2, SH2D6, SH3PXD2A, SH3TC1, SIK1, SIPA1L2, SLC12A8, SLC16A5, SLC19A3, SLC1A6, SLC22A16, SLC22A5, SLC24A3, SLC24A4, SLC25A30, SLC25A33, SLC25A36, SLC26A5, SLC26A9, SLC2A1, SLC35E4, SLC38A1, SLC41A3, SLC49A3, SLC4A10, SLC6A12, SLC6A2, SLC6A20, SLC6A9, SLC7A1, SLC7A3, SLC7A5, SLC7A6, SLC9A8, SLC9A9, SLC9B2, SLIT2, SLIT3, SLITRK6, SMARCA5, SMARCD3, SMCHD1, SMYD1, SMYD4, SNCAIP, SNX5, SOCS2, SORBS1, SORCS2, SOX7, SPAG17, SPATA1, SPATA7, SPDYA, SPECC1, SPEF2, SPINK4, SPIRE1, SPON2, SRC, SRPX, SRRM1, SSX2IP, ST3GAL6, STAMBPL1, STARD9, STAT4, STEAP3, STK17A, STMN1, SUCO, SUN2, SUSD1, SUSD3, SYBU, SYCP1, SYNE1, SYNM, SYNPO2, SYTL2, SZRD1, TAAR1, TAF1A, TAGAP, TANC1, TASOR, TBC1D31, TBC1D4, TBCEL, TBX1, TBX19, TBX20, TBX3, TBXAS1, TCEA3, TCN2, TCTN1, TEKT2, TENM2, TESC, TESMIN, THEMIS, THSD7B, THUMPD2, TIAM1, TIMD4, TLDC2, TLR4, TLR7, TMC5, TMCO4, TMEM221, TMEM26, TMEM37, TMEM41B, TMEM47, TMEM52, TMEM62, TNFAIP2, TNFRSF1B, TNFSF10, TNFSF8, TOPAZ1, TOR3A, TOX2, TOX3, TPGS2, TRAF1, TRANK1, TRIM24, TRPM1, TRPM5, TRPM7, TSHB, TSPAN32, TSPAN7, TTC13, TTC21B, TTLL7, TTLL9, TTN, TUBE1, TWIST2, UBASH3A, UGGT2, UNG, USP16, USP4, USP42, USPL1, VEGFD, VIL1, VLDLR, VRK2, VSTM4, WASHC2C, WDFY4, WDR62, WDR86, WFDC2, WFDC8, WRAP73, WT1, WWC2, XCR1, XKR4, YARS1, ZAP70, ZC3H12B, ZFAND2A, ZFAND4, ZFPM2, ZFYVE28, ZKSCAN7, ZMYND8, ZNF710, ZNFX1, ZP1

Column: 40104_2024_1001_MOESM1_ESM.xlsx-CUT-DEGs-Overlap_genes_between_DEGs_and_target_genes_from_all_differential_peaks
Genes (150): ACAA2, ACACA, ACADSB, ACLY, ACMSD, ACOT11, ACSL6, ACVR2A, ADCY9, ADH1C, ADK, ADRB1, AGRN, AKR1D1, ANGPTL4, AOC1, AOX1, APOA1, ARFIP1, ARL2, BCL2L1, BHLHE41, BTG2, BUB1, CA2, CCDC57, CCNG2, CDKN2B, CETP, CHST13, CORO6, CPLANE2, CTSD, CYB5B, DCAF11, DUSP8, DYNC1I1, ELOVL6, FASN, FGF1, FKBP1A, FKBP5, GAPDH, GATA5, GATD3, GCAT, GNAI3, GNG7, GNMT, GPT2, GPX1, GPX3, GRAMD1B, HBA1, HDGF, HOXB4, HSD11B2, HSD17B12, IDO2, IL11RA, IL15, IL33R, INHBE, JUND, KANK3, KCNN1, KLF6, KLF8, LACTB2, LAMB3, LAMP1, LCAT, LHFPL5, LURAP1L, LY86, MAOA, MAOB, MAP3K7CL, MAZ, MCL1, MCRIP2, ME1, METTL27, MGLL, MGST3, N4BP2L1, NARF, NEU2, NFIC, NME4, NOA1, NT5M, NUDT8, NUS1, OAF, OAT, OXA1L, PAICS, PBLD, PCK1, PDHB, PDK4, PEX5L, PGAP2, PMEPA1, PNPLA7, PPL, PPP1R3C, PRKX, RAB31, RANBP3L, RBM38, RPL13, RPSA2, RXRA, S100A12, SAMD12, SARDH, SCAP, SCG5, SEC14L3, SEC22A, SGK2, SKP2, SLC11A2, SLC25A37, SLC4A1, SLC51A, SMIM3, SOX9, SSPN, ST6GAL1, STUM, SVBP, TADA2A, TCIM, TIMP3, TMEM154, TMEM230, TMEM98, TNFRSF14, TOB2, TOLLIP, TSPAN1, UPP2, UQCC5, USP2, VIPR1, XKRX, ZMAT4

Column: 40104_2024_1001_MOESM1_ESM.xlsx-CUT-DEGs-Unnamed_2
Genes (236): ABCA8, ABCC5, ABHD12B, ABL2, ABR, ACCS, ACTN2, ADAMTSL2, AHSG, ALDH18A1, ANGPT1, ANGPT4, APELA, APOB, ARHGEF1, ARHGEF4, ARID5B, ASNS, ATP7B, BBS2, BHLHA15, BMP5, BOC, BRIP1, C7, CA4, CACNA1H, CAMK1D, CASP6, CCDC18, CCDC85C, CD8A, CDK3, CDK6, CEP162, CFAP251, CFAP44, CHKA, CISH, CLCN5, CLDND1, CLK4, CNST, COL5A2, COMT, CPB2, CPQ, CPT1A, CRAT, CRLF2, CTNND2, CWC22, CYSLTR2, DAGLA, DCBLD1, DDO, DDX60, DMTF1, DNM1, DOCK11, DOK2, DPYSL2, DTNB, DZIP1L, EDNRA, ELAPOR2, ELOVL2, ENHO, ENPP6, EPRS1, ERN1, ESR2, EVA1A, EWSR1, EXOSC10, FABP1, FABP3, FAR1, FBF1, FBLN1, FCHO2, FGL2, FOXM1, GALNT11, GCLC, GCNT2, GCNT7, GFPT2, GFRA3, GJB2, GNAL, GPC3, GREB1L, GRHL3, HECW1, HEY2, HGF, HHIP, HNMT, HS6ST1, IGFBP2, IL13RA1, IL2RB, IL36R, IQSEC3, IRS2, IRS4, ITGB2, ITGB6, ITPRID2, JDP2, KBTBD11, KCNE2, KCNE4, KCNG2, KDM4C, KDM5B, KIAA1958, KLF3, KLHL14, KLHL6, LDHB, LDLRAD4, LMBR1L, LPAR6, LRRC56, LY75, MAP3K20, MARK1, MASP1, MBNL2, MBOAT2, MC5R, MCF2L, MCUB, MFGE8, MIA2, MOCOS, MTF2, MTR, MTSS1, MUSK, MYO1C, MYOCD, NCEH1, NFKBIZ, NOXO1, NPC2, NRG2, NXPH2, OSBPL3, PAQR7, PARP4, PCGF3, PDE11A, PDE4B, PDE4D, PHOSPHO1, PIM3, PISD, PLPPR5, PPM1K, PPP1R16B, PPP1R1C, PRLR, PTGDS, PTPN1, PXYLP1, RAD23B, RARA, RASL12, RBFOX3, RBPJ, RFX3, RNF19B, RRBP1, RUNX1, RXRG, SATB1, SCFD1, SCG3, SCN4A, SCTR, SEC16B, SEMA6D, SERPINF1, SETD9, SF3B1, SFRP1, SFTPA2, SH2D6, SLC12A8, SLC16A5, SLC1A6, SLC22A16, SLC25A30, SLC25A33, SLC41A3, SLC49A3, SLC6A2, SLC7A3, SLIT3, SORBS1, SOX7, SPATA1, SPDYA, SUCO, SUN2, SYBU, SZRD1, TBCEL, TBX3, TBXAS1, TESC, TIAM1, TLDC2, TMC5, TMCO4, TMEM37, TMEM41B, TMEM62, TNFSF10, TOR3A, TRANK1, TRIM24, TRPM7, TSPAN32, USP16, USP4, WASHC2C, WDR62, WDR86, WFDC8, WWC2, YARS1, ZFAND4

Column: 40104_2024_1001_MOESM1_ESM.xlsx-HiC-DEGs-Overlap_genes_between_DEGs_and_target_genes_from_3D_chromatin_architecture_changes
Genes (73): ABCA5, ABCA9, ABHD12B, ACCS, ADRA1D, AMY2A, ARHGEF4, ATP2B2, B4GALNT4, BATF, BMAL1, BMP4, BTBD8, CACNA2D2, CCDC66, CCDC85C, CCDC88B, CD3E, CHKA, CNTN4, COCH, COL24A1, CPT1A, CRLF2, DAGLA, DDHD1, DENND5A, ELAPOR2, ESR2, FAR1, GP1BB, HHIPL1, HMCN1, HSPA2, HTR1D, JAML, JDP2, L3MBTL3, LRRC27, LRRC56, LTBP2, MADD, MIA2, MPEG1, NIBAN1, NPC2, NRDE2, NUP210, NXPH2, OVCH1, PAMR1, PDZRN3, PKN2, PLCB2, PLEKHH1, PRKCH, PTGS2, PTPRC, RIN3, SAMSN1, SCFD1, STARD9, TASOR, TESC, TESMIN, TMEM41B, TMEM52, TMEM62, TNFAIP2, TRPM5, TSPAN32, WDR62, ZP1

Column: 40104_2024_1001_MOESM1_ESM.xlsx-HiC-DEGs-Unnamed_2
Genes (63): ACOT11, ACOX2, AK4, AKR1A1, ALDH9A1, API5, BRK1, C1orf210, CERS6, CHCHD6, CHST13, CYP4A22, DDAH1, DHCR24, DIO1, ELOVL1, FMO3, GLRX2, GLUL, GLYCTK, GPX1, HDGF, IL17RC, INTS5, JAGN1, KBTBD12, KPTN, LRRC3B, MED29, MGLL, MGST3, MTMR14, NICN1, NT5DC2, OLFM2, PDHB, PGM1, PHGDH, PMEPA1, PRDX6, PTGER3, RAD23A, RHOA, RXRA, RYR3, SCG5, SELENOW, SERPINC1, SGK2, SLC38A3, SLC6A8, SULF1, TEX264, THOC7, TMEM59, TMEM69, TNNC1, TOLLIP, TSPAN1, TXNRD3, UHMK1, UQCC5, UQCRHL

Column: 40104_2024_1001_MOESM1_ESM.xlsx-HiC-DEGs-Unnamed_3
Genes (159): ACADSB, ACAT2, ADH1C, ADK, AGT, AK4, AKR1A1, ANKRD39, ANXA13, APOA1, APOA4, APOC3, AREG, ATIC, BCKDHB, BRK1, C5orf63, CALML4, CASR, CBS, CCNG2, CD164, CERCAM, CFDP1, CLPX, COQ4, CORO6, CREB5, CRYL1, CSTB, CTNNB1, CTSD, CX3CL1, CYB5A, CYP4A22, CYP7B1, DDAH1, DPM2, DUSP8, DYNC1I1, EIF4EBP1, ELOVL1, ELOVL6, ENDOG, ETNPPL, FGF1, FRZB, G0S2, GGH, GLOD4, GLRX2, GLYCTK, GMNN, GNAZ, GOT2, GPX1, GRPR, GSTT1, HACL1, HS2ST1, HSD11B2, HSPA9, HYDIN, IDO2, IL11RA, IL15, IL1R2, IL33R, KAT2B, KLF8, KYNU, LACTB2, LAMB3, LCAT, LDHA, LEAP2, LHPP, LIMD1, LRRC3B, LY6E, MAP2K1, MLEC, MN1, MOB1A, MRPL2, MRPL36, MTTP, N4BP2L1, NDFIP1, NICN1, NIT2, NMRK2, NPM2, NR2E1, NSDHL, NUFIP2, OAT, PANK3, PBLD, PDHA2, PDK3, PDK4, PGM1, PGP, PIGR, PIGY, PLA2G12B, PM20D1, POLDIP2, PPP1R3B, PRKN, PSAP, PSAT1, PTGES2, PTPRN2, PYCR3, RAB31, RAB33B, RAB36, RDX, RHOA, RHOU, RILP, RPL15, RPL34, RPL35, RPL4, RPL7A, RPSA2, SAP18, SDF2, SH3BGRL, SIGMAR1, SLC16A10, SLC19A2, SLC25A13, SLC25A48, SLC2A9, SLC38A3, SLC51B, SNX18, SNX30, SOD2, TAF13, TCIM, TEX264, THRSP, TIMP3, TLCD1, TM2D2, TMEM69, TSPAN1, UBE2F, UBE4A, UCHL1, UGDH, UQCRHL, ZBTB32, ZMAT4

Column: 40104_2024_1001_MOESM1_ESM.xlsx-HiC-DEGs-Unnamed_4
Genes (216): ABCC1, ABR, ABTB3, ACTG2, ALPK1, ANAPC10, ANKRD10, ANKRD26, ANO5, ARHGAP20, ARHGAP36, ASNS, ATP10D, ATP2B2, ATRIP, B3GALT5, BBS2, BMPR1B, BOC, BRIP1, BTBD8, CA4, CALCRL, CAMK2G, CASP6, CASS4, CCDC141, CCR2, CCSER1, CD200, CD3E, CDC20, CDC45, CDH2, CDH23, CENPE, CEP152, CFAP44, CHRM2, CLCN5, CLDND1, CNTFR, COL14A1, COL24A1, COL27A1, COL6A3, COL8A1, COMT, CPED1, CPS1, CR1, CRAT, CTTNBP2, CWC22, CYP1B1, DDHD2, DDO, DDX20, DENND2C, DKK2, DNASE2B, DNM1, DOCK2, DOK2, DPEP2, DYNC2I2, ECPAS, EFCAB5, EMILIN2, ENHO, FBN1, FCHO2, FGL2, FLT3, FOXI1, FOXM1, GCNT7, GGT5, GJB2, GLCCI1, GNAL, GP1BB, GP9, GPSM1, GREB1L, GTF2IRD1, HHIP, HNMT, HPSE, IARS1, IL18R1, IL21R, IL36R, ILDR1, INPP4A, IQUB, IRS2, ITPRID2, JAML, JCHAIN, KCNT1, KHDRBS3, KIAA1958, KLF3, KLKB1, LAMA3, LAT2, LDLRAD4, LEPR, LHX2, LINS1, LPAR1, LRRK1, LZTFL1, MARCO, MC5R, MCUB, MIER3, MMP2, MMS22L, MOG, MOV10, MPPE1, MTHFD2, MTSS1, MUSK, MYBL1, MYH11, MYO1C, NHS, NOX3, NOXO1, NXPH2, OASL, OFD1, OGN, P2RX5, PARP14, PARP4, PATZ1, PCSK6, PDE4B, PDE4D, PGM2L1, PIEZO2, PISD, PKN2, PLAU, PLCB4, POF1B, POFUT4, PPM1K, PPP1R1C, PRKCB, PTPN22, PTPRC, PXDN, PYGB, RAD23B, RASA4B, RASL12, RBBP7, REV1, RIPOR2, RSAD2, RTTN, SATB1, SCTR, SEMA6D, SERPINF1, SETD9, SFRP1, SH3PXD2A, SIK1, SLC12A8, SLC22A16, SLC22A5, SLC24A3, SLC26A9, SLC6A2, SLC6A20, SLC6A9, SLC7A1, SLC9B2, SLIT3, SLITRK6, SMARCA5, SMCHD1, SMYD4, SPATA1, SPECC1, SPIRE1, SSX2IP, ST3GAL6, STEAP3, SUSD1, SYBU, TBC1D31, TBX1, TBX19, THSD7B, TLR4, TLR7, TMEM37, TOX3, TRAF1, TRPM5, TSPAN32, TTC13, TTLL7, TTN, UBASH3A, USP4, USPL1, VEGFD, XCR1

Column: 40104_2024_1001_MOESM1_ESM.xlsx-HiC-DEGs-Unnamed_5
Genes (18): ACOX2, ANGPTL4, FAM174C, FASN, GNAZ, GPAM, GSTT1, HEBP1, KANK3, LAMTOR5, MED9, PAICS, PDHB, PPIL1, RAB11B, RASD1, THRSP, TMEM167B

Column: 40104_2024_1001_MOESM1_ESM.xlsx-HiC-DEGs-Unnamed_6
Genes (11): ANO8, CFAP44, COMT, DMTF1, DNASE2B, PTPN1, SEC16B, SLC35E4, SOX7, TCN2, TMCO4

Column: 40104_2024_1001_MOESM1_ESM.xlsx-Motifs-Unnamed_2
Genes (66): ASCL1, ASCL2, ATF1, BHLHA15, BHLHE22, EGR1, EGR2, EGR4, ETV4, GATA1, GATA2, GATA3, GATA5, GCM2, HIC1, HIC2, HIF1A, KLF1, KLF10, KLF11, KLF12, KLF14, KLF16, KLF2, KLF3, KLF4, KLF5, KLF6, KLF9, MAZ, MGA, MYB, MYOG, MZF1, NFIA, NFIX, NHLH1, PAX2, SNAI1, SOX18, SOX5, SP1, SP3, SP8, SP9, SREBF1, TBX1, TBX15, TBX3, TBX4, TCF12, TCF3, TFAP2A, TFAP2B, TFAP2C, TFAP2E, THAP1, VEZF1, ZBTB14, ZBTB7C, ZFP57, ZIC2, ZNF148, ZNF263, ZNF354C, ZNF740

Column: 40104_2024_1001_MOESM1_ESM.xlsx-Motifs-Unnamed_3
Genes (133): ARNT2, ASCL1, ATF1, ATF4, ATOH1, BARHL1, BARX2, BHLHA15, BHLHE22, BHLHE40, BMAL1, CEBPA, DLX5, DRGX, EMX1, ETV4, FIGLA, FOXA3, FOXD1, FOXG1, FOXI1, FOXJ2, FOXK2, FOXL1, FOXN3, FOXO3, FOXO4, FOXO6, FOXP1, FOXP3, GATA2, GATA3, GATA5, HAND2, HES1, HES2, HEY1, HIC1, HIC2, HIF1A, HLTF, HNF1A, HNF1B, HNF4A, HNF4G, HOXA2, HOXA4, HOXA7, HOXA9, HOXB2, HOXB3, HOXB4, HOXB5, HOXB6, HOXB8, HOXC4, HOXD4, HOXD8, ISX, KLF15, KLF2, KLF5, LBX1, LHX5, LHX9, MAX, MAZ, MEIS1, MEIS2, MEIS3, MLXIPL, MNT, MXI1, MYB, MYC, MYCN, MYF5, MYOG, NFATC2, NFIA, NFIC, NFIX, NKX2-5, NKX6-1, NPAS2, NR2C1, NR2C2, NR2E3, NR4A2, NR5A1, OSR1, PAX2, PITX1, PITX2, PPARA, PRRX1, PRRX2, RAX2, RBPJ, RELB, RHOXF1, SHOX, SHOX2, SMAD4, SNAI1, SOHLH2, SOX10, SOX18, SOX5, STAT3, TCF12, TCF3, TCF7, TEAD3, TFAP2A, TFAP2B, TFAP2C, TFAP2E, TFDP1, TFE3, TFEB, TFEC, THAP1, TLX2, VAX1, VAX2, VDR, VSX2, ZBTB12, ZBTB33, ZEB1, ZIC2, ZNF354C

Column: 40104_2024_1001_MOESM2_ESM.docx-0-Gene
Genes (8): ACACA, CBS, CPT1A, DNMT1, ELOVL6, FAS, MTHFR, MTR
